Source: Rummagene, which extracts columns of genes from supplementary tables. Genes are given as human symbols even where the study used another organism, and not in the table's order.

Genes (5): GPC1, GPC2, GPC3, GPC5, GPC6
Column: 41467_2023_37616_MOESM3_ESM.xlsx-Fig_1b-A450nm

Genes (14): ADD3, AKAP8, ATOSA, BLM, CDC27, CHD7, COG5, ITGAL, KDM2A, NR3C2, PACS1, PATJ, RNFT1, ZBTB7A
Column: 41467_2023_37616_MOESM3_ESM.xlsx-Fig_2g-Unnamed_0

Genes (169): AAK1, ABHD16A, ABI1, ADD3, AIDA, AKAP10, AKAP8, ALDH18A1, ALKBH8, AMIGO2, ANAPC5, ANKRD11, ANKRD13D, ANKS1A, ARHGAP35, ATAD5, ATOSA, BLM, BRD1, BUD23, CARMIL1, CBL, CDC27, CDT1, CEACAM21, CENPP, CEP135, CHD2, CHD3, CHD7, CHPT1, CIRBP, COG5, COX5A, CPM, CSGALNACT2, CSNK1G2, CTCF, CYB5B, CYB5D1, CYTH1, DDX17, DHX8, DLG1, DNAJA1, DPF2, DSTYK, DTNBP1, DUSP22, EIF4G3, ENO2, ERN1, ERP44, FKBP8, GATA3, GLMN, GMDS, GOLPH3L, GRB2, HAUS3, HDAC4, IFITM3, ILF3, INPP4B, INTS12, ITGAL, JOSD1, KCNA3, KDM2A, KIAA0232, LEMD3, LRCH4, MANEA, METTL16, MIOS, MTUS1, NAA38, NCAPD2, NCKAP1L, NCR3, NDC80, NDOR1, NEK1, NEMP2, NFATC3, NFKBIL1, NIN, NR3C2, NSD1, NUP188, ORC5, OSBPL8, PACS1, PAK4, PAPOLA, PARP11, PATJ, PHF20L1, PI4KA, PIGV, PLEC, PMF1-BGLAP, PMPCA, PPP1R12A, PRKAG1, PRORP, PRR12, PRR3, PSMB2, PSMB9, PTBP1, PTPN1, RABEP1, RABGAP1, RASGRF2, RFC3, RFX3, RHOT1, RIBC1, RNF157, RNFT1, RPTOR, SAE1, SCAPER, SCLT1, SIN3A, SIPA1, SLAMF7, SLBP, SLC25A16, SLC26A11, SLC30A6, SLC35F5, SLC6A16, SLFN11, SLX4IP, SMARCA4, SMARCC1, SNX14, SNX27, SNX32, SPSB2, SPTAN1, STAG1, STAT5B, STRN4, SUN1, TAF1, TBC1D17, TMEM87A, TNRC6C, TOP2B, TTC27, UBE2G1, UBR4, USP20, VAV1, XPOT, YTHDF1, ZBTB4, ZBTB7A, ZDHHC21, ZFP14, ZNF251, ZNF34, ZNF565, ZNF611, ZNF710, ZNF740
Column: 41467_2023_37616_MOESM3_ESM.xlsx-Fig_S6b-read_count

Genes (8): CCL2, CXCL10, CXCL8, IL10, IL17A, IL4, IL6, TNF
Column: 41467_2023_37616_MOESM3_ESM.xlsx-Fig_S9-IL2

Paper: PMC10082787
